Paper: PMC12823611
Gene lists read by software from the paper's tables and supplementary files (Rummagene). Names were converted to human gene symbols, whatever the organism studied; row order is not kept.

Column: 41467_2025_67528_MOESM6_ESM.xlsx-NPX_values_tested_by_Olink-Assay
Genes (82): TNF, TNFRSF21, VEGFA, IL2, PTN, GZMB, CCL4, HGF, CXCL8, TNFRSF4, TEK, MMP12, IL15, ANGPT1, CXCL11, CXCL9, CXCL1, IL4, CXCL5, CCL20, KIR3DL1, IL10, PGF, CCL3, CD8A, CD83, TNFRSF9, GZMA, ANGPT2, CD70, PDCD1LG2, CCL23, CCL17, IL12RB1, LAMP3, CCL2, TNFRSF12A, CD40LG, TNFSF12, PDCD1, CCL19, CD40, IL6, ADGRG1, ICOSLG, IFNG, CRTAM, IL13, GZMH, CXCL12, IL5, LAG3, FASLG, CA9, CXCL13, CD4, CXCL10, TNFSF10, CD27, CD244, CD28, CD274, ADA, CSF1, KLRD1, FGF2, TNFSF14, CCL13, MMP7, ARG1, IL7, HMOX1, EGF, CCL8, NOS3, CD5, IL18, DCN, CCL7, CX3CL1, IL33, NCR1
